Paper: PMC8296652
Gene lists read by software from the paper's tables and supplementary files (Rummagene). Names were converted to human gene symbols, whatever the organism studied; row order is not kept.

Column: 13148_2021_1132_MOESM2_ESM.xlsx-S_table_5-Additional_file_2_Table_S5_Individual_genes_nominally_differentially_expressed_between_non-_and_hemimethylated_nc886_methylation_status_groups
Caption: utilized the genome-wide gene expression profiling performed from the blood samples of the YFS **2**  Additional file 2. Supplementary Tables S4-10
Genes (863): TMEM130, DNAJC11, OR2F2, IL20RB, CHST2, DIRAS2, ACY3, COL3A1, REG1A, ARID3B, GSE1, NKPD1, AMN1, CIAPIN1, BRCA1, SLC26A1, CSAD, HSH2D, CYP4F2, TIPE2, HSPA12B, POU2F3, EFHB, ENO1, PWWP2B, RNF19B, FAM89B, NTF4, DYNC1LI1, ENO3, CYP2J2, BRI3, MAD2L1, CEP85, SS18, MAP3K3, BRIP1, KNDC1, MUC12, REP15, GMFG, HCFC1, CXCL16, UBE2D1, SIRT1, SPRR1B, EDC4, ARSG, TRA2A, RHOC, CCR4, IL4I1, NFIC, TMEM88, SLC49A4, ASB6, NDUFC2, RPS19BP1, TTC4, UBXN1, MLXIP, GGH, DPEP2, PRICKLE3, CARD11, MCU, FCGRT, UPF1, MGAT4B, GTPBP10, AGA, ELP3, OR2G3, ASAP3, FKBP5, NECTIN1, PBLD, RILPL2, HOMER3, ZFP62, EXOC1, NEU1, GNG5, ALKBH5, LCTL, PHF14, ZC3H13, OR4D2, NEFM, RGS14, RGS4, EZH1, TTLL11, ZBTB32, CHIC2, H3C6, MAGEB1, MMP28, DHX37, RPGRIP1, GDPD3, CSK, KHK, PCDHA6, LENG9, DHX9, OR51S1, DNAJC28, SLC45A4, ADAMTS12, FHL1, FAM133B, NR2E1, CAB39L, RASSF2, KHSRP, CDC50B, ESR1, RNASE8, MUC5B, LTBR, SPATA1, EGFLAM, CCND2, CLEC4A, MYL9, TKFC, GSTO2, OR4N5, PI4KA, SF3A3, NEUROG2, TLR4, STAT5B, SLC5A1, MYOM2, ZNF12, SREK1IP1, SEC14L2, GSTA2, KHNYN, SKIC3, POGK, ZNF784, SLCO2B1, HNRNPH3, PHF6, CAMKV, OR1Q1, DLGAP3, PLCH2, LCE1F, HGF, RIPK3, ZNF589, VPS8, METTL9, CSRP3, ZNF587, PDLIM7, CXCL6, H2AJ, ZNRF3, F9, CNTNAP5, LEMD2, STRN, NRG1, DBN1, PPP1R3D, MED1, TLR2, PLEKHA6, RAB4B, LRRC52, LIN7A, LIPM, REPIN1, OR2A4, FAM131C, BTRC, CDNF, CPQ, DDAH2, POMC, RAB12, TOGARAM1, CCDC73, CYP4F12, ZNF408, RAPH1, KATNB1, BCAP29, MANEAL, MYRIP, FTCD, UBQLN4, PCP2, LCA5L, EMX1, PABPC5, ING1, SPEF2, SH2D7, SASH1, ZNF618, CIMIP2A, TLR3, SLC19A1, ATP5MC3, ADH1B, DDC, TPMT, CCDC92, OR4C3, PRR7, PLA2G6, CLEC14A, ANKRD13B, RTKN2, SPEF1, GGTLC2, PFKM, ADAM12, DDX19B, ADSS2, COG2, DOCK1, ANO4, NRIP3, CNDP2, EDA, BEX4, FBXL22, TAPT1, MED26, FAM171B, PADI3, H2AC18, AGTRAP, CCL16, NOTCH3, THAP5, SIGLEC11, CCDC39, LAMP2, CNOT2, KBTBD4, POLE2, TTLL7, TXNDC15, SLC20A1, FMNL3, N4BP2L2, CPSF3, NSD2, RPL10L, APOBEC3F, NXF2B, LZTFL1, DDX42, ZNF709, CMA1, BRD9, ZNF670, SSTR4, CHRNA4, CAPN14, NDUFC1, GRK6, TMEM192, CYB5R2, WWTR1, ST8SIA2, SDR9C7, TBX18, IL18RAP, CLCN7, WDR46, ACSF2, STX1A, LCE2C, CEP104, BMS1, KDSR, LEFTY1, ZDHHC18, ADAM32, NTS, TTC28, NID1, VPS18, SPDYC, ORAI3, SULT1A1, NPHS2, DLGAP5, PHC2, PIKFYVE, PDZRN4, EMID1, GCNT4, LPAR4, C5AR1, ATP13A3, DPEP1, CALM3, PRSS22, APLNR, PSAPL1, STYX, KLHL21, PIGB, OMA1, ITGB8, CASC3, LMX1A, DEFA6, CLDN7, TSC22D3, IER3IP1, SYNPR, NOL6, RAP1GAP, TAS2R20, OTOP1, HNF4G, RFC1, MBTPS2, RGSL1, SLC25A11, LARS1, BUB1, PNMA8B, WASF3, NEUROD6, ACRBP, CPTP, SLC35F1, MAN2A2, DNMT1, ZFP2, BEST1, CRYBB3, TULP4, DDX19A, ALG6, FGFR1, CPSF1, OGDH, ANKFN1, MLH1, NPTX2, RNPC3, EZR, H2AC20, ZBTB34, TAX1BP3, CCL3, ATXN7L3, RMDN3, RAB4A, TUBB, GATA3, GGCT, SCGB1D4, NUDT16L1, OR52H1, CLDN14, FAIM2, DEGS2, TXLNA, OR4L1, KCNK10, MDGA1, EDDM3A, HNRNPR, ATL3, SPATA31A7, ALG8, GAB1, STX10, ZNF665, TRAT1, RASSF10, NUDT16, RAMP1, DNAJC5G, GUF1, JADE2, FCGR2B, FLVCR1, ANKH, NDUFS8, CAPN9, NACAD, PRTFDC1, CEP162, AADACL3, ARIH2, WDR87, SEC31A, TMEM97, NR1H2, DCX, STK38L, ADAM11, HPS5, ZNF33A, DHPS, LAS1L, EHD4, GRIK4, CDHR4, RGL2, IMPA2, LIPK, BMPR1A, CLPS, FTMT, VWA5A, RPS9, RIT1, RCC2, SFRP4, STYK1, PLK4, NEMP1, MID1IP1, NDEL1, PGLYRP4, PHYHD1, HAO1, PIAS2, CD247, TMEM8B, PDE6D, RAC3, TUBA8, XKRX, FOXR1, SLC25A28, ZNF264, MKI67, VEZT, PCDHGB7, ORAI2, ATL1, BCL7C, SPG21, TSPYL1, KCTD19, RASGEF1C, ZNF649, NONO, PAN2, AGRP, ACVR1C, RFX1, FAM135B, PLPPR2, TAF7, SLC12A4, FUT9, HDAC5, TMEM140, OR13A1, OR51G1, EXOC6B, GNMT, ITGB6, SRGAP3, DNAJC5, HTN3, ZSCAN2, ZNF33B, ANKRD34B, ABHD14A, ZPLD1, SIX3, FAM90A9, IGSF10, CDC20B, TTC17, IKZF4, NPY1R, SIK3, SPTBN1, SLC22A7, OMP, DTNB, TAS2R31, FJX1, DEFB104A, DGKZ, IRAG2, RAB40A, TSEN34, FBXO5, CYP19A1, TRIM2, TEP1, FHDC1, OR51A7, BTBD10, TBC1D24, INTS4, DLX1, SARDH, DDX31, CD300LG, ZNF280A, KCNH5, PIGF, WDHD1, FLRT1, IQSEC1, ZNF213, CASP12, MED21, ADCK1, UBE2J2, PIEZO1, LMAN2, OR51E1, PCSK4, CLSTN1, H2AC1, RABL2B, PMAIP1, TMEM11, PYY, HHLA1, KIAA0319, AADACL4, FTHL17, TWF2, CSAG2, REPS2, NETO1, DCAF5, YPEL3, GRIK1, DOCK7, BRD7, CHPF, GNB2, JPH4, RNF111, CLRN3, TAF15, PIK3C2B, PINK1, PTBP1, TRMT13, SUPT16H, TEKT4, CACNA2D4, DUSP15, ZNF2, ZSCAN16, MYEOV, CNPY3, LSM12, RPL29, ITGB1BP2, ICAM4, RAB27A, VSIG4, BMPER, ZNF100, A3GALT2, USF3, PIGN, HLF, AGAP9, MTHFS, MYF5, DCLK1, SCML2, SGTB, RBM3, ING3, FOXD4L5, DUSP11, TAL1, KBTBD3, MARCHF4, ZNF114, MPPED1, BRS3, H4C8, CIRBP, IFNE, ATE1, NADK, ATP2B3, SLAMF8, LOXL4, SOX30, SENP8, EIF2B4, ARHGEF26, TMEM127, RREB1, NUP210L, KRT84, RNF207, CHN1, SLC22A3, TRMT2B, ASIC1, PRRC2C, POLE3, NRBF2, EXOC5, MLLT6, SRRM1, CYB561, SLC26A4, RGPD8, IQUB, HAMP, VPS13C, SRRM4, RBFOX3, ANKRD29, TRIM48, PRSS48, ATP8B2, HAO2, RTTN, RABAC1, RHCE, RAB40AL, B9D1, TRIML1, EVL, MRGPRX4, ATG16L2, SLC12A6, STK17B, SPHK1, BIRC3, MLXIPL, ZBTB5, SEPTIN8, CYFIP2, STK31, GABARAPL1, OR2T3, JPH2, RPS12, ILF3, PTCH2, YIF1B, TMEM107, LONP2, TAS1R3, TNFRSF13C, CARMIL1, TMEM151A, ADH6, LGR5, OR5P2, EML1, SH3BP5L, RIMKLA, E2F3, SOX10, BDP1, SLC36A4, TYRO3, SLC23A3, GINS1, UBE2R2, HES3, COL28A1, SYT1, NCAPG2, ADSS1, TMEM204, MAP2K4, PHTF2, MBLAC1, IKBIP, UBA7, CMC1, RNF39, AMHR2, AMBN, AGFG1, H3-3A, PSMB6, SIGLEC1, CCAR2, GOLGA7B, VTA1, TSTD1, SSX2, PPP1R2B, AFF2, CCDC61, CHMP2B, NUB1, PCIF1, PARD3B, ZNF691, TIE1, ARSL, KRTAP2-1, CLVS1, HYDIN, PRDM4, MGST3, GCNT3, OR8D1, TMEM222, DDHD2, DCLK2, LRGUK, PPM1D, ZNF518B, CAMK2G, COPE, IGSF22, PDE6B, SLC33A1, DNAJC8, MT1HL1, NOX4, FRRS1, EVC2, ARK2C, KRTAP10-7, CCT6B, ZNF407, ANGPTL1, PCP4, ORAI1, TREML2, HSDL1, TFEC, CLNK, CD63, OR1D4, GC, ELSPBP1, TP53I11, ATP1B2, NUDC, ACLY, GOLGA2, MDH1B, POU2F1, STAG2, NUTM2D, ANKRD23, SCN7A, STX18, HLA-DRA, PDIA6, TAFA3, KLHDC7A, GMCL2, ZNF525, DYNC1I2, MPPED2, PLSCR3, CD53, FKBP10, RANBP17, ACTG2, OSBPL8, NBPF12, PISD, FCHO2, SLC67A1, AMPD1, HDAC1, SLC9D1, LUZP1, PRRT3, FOXN1, MAPK8IP1, DENND3, BLNK, KIAA1191, PDGFRB, CITED4, CDH1, ASB12, PDE8B, FSIP1, ARL6, RSPRY1, DNAJC7, THADA, ZNF689, CLIC2, PPIP5K2, GLG1, UBALD2, ABHD17A, GIGYF2, VN1R5, IQCN, RFX2, H2AC19, PHACTR2, GLCE, ASNS, RFT1, NUCKS1, PSMC3IP, HECW2, CRIPTO, COQ9, CAMTA1, GLT1D1, PTPN9, ITPKA, COTL1, SYP, TM9SF3, TENT4B, PTPN14, ADCYAP1R1, CLDN9, CILK1, PLPPR3, VPS45, VWA3B, MCRIP2, MS4A10, HJURP, OR2T11, KBTBD7, STXBP3, SLC24A5, EXD1, XDH, WASHC1, DCUN1D3, NKD2, CAVIN4, TGFBR1, CALCB, KLHL2, ADGRB1, KLHL8, CERKL, CIC, LGALS9C, TMEM164, SREBF1, NVL, INPPL1, GALNS, KDM6B, MATCAP2, MANSC1, IL37
